Source: Rummagene, which extracts columns of genes from supplementary tables. Genes are given as human symbols even where the study used another organism, and not in the table's order.

Genes (223): FABP5, RAB32, POTEF, SLC2A14, PARK7, SLMAP, HK1, H2AC6, ACTB, PDLIM7, RHEB, LY6G6F, CD38, PECAM1, STK24, TXN, ASL, GALNT2, CBR3, ATP5F1D, GMPPA, SLC25A1, FGD3, UBE2NL, KRT2, TPM1, RRBP1, SRGN, GNA12, RNH1, OSTF1, LAP3, ITGA6, NDUFA13, SYPL1, HADHB, ME2, NPEPPS, HBD, KRT9, CTDSP1, PRDX4, HNRNPR, ALOX12, TDRP, PDCD5, EMD, PLEC, PGRMC1, RHOC, UFC1, PTH1R, CASP6, H2AC20, TUBB8, GSTK1, FAHD2B, OXSR1, HADHA, ALB, KRT10, EHD1, GRB2, ATP5ME, RPLP1, EPRS1, RPSA, SAMM50, RAB4B, ZSCAN32, ARHGAP45, SNX3, EPS15L1, CXCL1, PSMD4, UBE2N, PCNP, RPS27A, ADSL, LRRFIP2, TRIM58, MYO1A, BLVRB, MAOB, ALG11, PTPRC, CDC37, SH3GLB1, ABRACL, PMVK, H2AC25, PPA2, UBE2K, SERPINA1, DUSP23, AGK, PTGES3, UBA52, KRT6B, UBC, ATP5MG, HRG, RIPOR3, PFAS, UBB, PTMS, CD84, TWF2, TMEM256, STK26, TPM4, ABHD16A, SNX5, CORO6, PTPN6, PEX11B, H2AJ, SLC2A3, STRAP, PYGB, ARF6, MCU, CYB5B, TSG101, NAP1L1, ATP5PD, KRT14, HP, H2AC21, TRIP10, H2AC14, MYO1B, NAPA, PRKAR1A, JAM3, LGALS3BP, PSMA6, CLU, TMEM33, DMTN, CTDSPL, H2AX, H2AC4, MTSS1, KRT1, FYN, NFU1, FHL3, F2RL3, MPP1, KRT16, UBE2D2, MX1, IMPDH2, ARHGDIA, PKN1, HLA-A, NDUFS2, H2AC7, RAB35, UBE2D4, MTAP, NAP1L4, TBC1D13, H2AC1, CD9, CD109, HLA-B, GOLIM4, LAT, GNAZ, ENDOD1, KRAS, POTEE, DENND3, CAND1, ACAD9, F5, EIF3E, TMSB10, H2AC12, EPB41L3, GSTP1, SUMO4, FHIP2A, CXCL3, ACTG2, BOLA2, GNA14, H2AC18, UBE2D1, EEF1D, RPLP0, UBASH3B, AKR1A1, PF4V1, EOGT, UBE2D3, ANXA7, AFG3L2, ACTR1A, TMOD3, FAHD2A, CXCL2, ANO10, GLS, PDIA5, SUMO2, ACTA2, PSTPIP2, CCT6A, HUWE1, GAPDHS, EEF1A2, PFDN2, TAGLN2, COPS3, MYCT1, UBA3, PSMD13, SUMO3, DGKG, MAPK14
Column: ppat.1006385.s003.xlsx-D_DifferentialExpressFinalList-Unnamed_2
Caption: proteins were uniquely detected in dengue and control platelet samples, respectively (Fig 1A and **S2A and S2B Table**)  (A) List of the proteins detected only in Control biological condition. (B) List of the proteins detected only in Dengue biological condition. (C) List of differentially expressed proteins detected in both biological conditions (Dengue and Control) with statistical significance (FDR < 0.05). These proteins represents the blue dots in volcano plot (Fig 1B). (D) List of all differentially expressed proteins, include the proteins detected in only one biological condition (at least 3 technical replicates). The function description was extracted from the Platelet Web (http://plateletweb.bioapps.biozentrum.uni-wuerzburg.de/plateletweb.php) or NextProt (https://www.nextprot.org).(XLSX)  Click here for additional data file

Paper: PMC5453622
